Paper: PMC10220283
Source: Rummagene, which extracts columns of genes from supplementary tables. Genes are given as human symbols even where the study used another organism, and not in the table's order.

Column: mmc1.xlsx-Sheet1-Gene_names
Caption: Multimedia component 1
Genes (1455): A1BG, A2M, ABCB6, ABCB9, ABCC1, ABCC2, ABCC3, ABCC4, ABCD3, ABHD10, ABHD11, ABHD16A, ABI1, ABLIM3, ACAA1, ACAA2, ACADM, ACADS, ACADSB, ACADVL, ACAT1, ACAT2, ACLY, ACO2, ACOT13, ACOT8, ACOT9, ACOX1, ACSL4, ACSL5, ACSS1, ACTB, ACTG1, ACTN1, ACTN4, ACTR10, ACTR1A, ACTR1B, ACTR2, ACTR3, ADAM10, ADAMDEC1, ADAMTS13, ADCY6, ADD1, ADIPOQ, ADSL, AFG3L2, AFM, AGK, AGL, AGPAT3, AGPAT4, AGPS, AGT, AHCY, AHSG, AIFM1, AIMP2, AK2, AK3, AKAP17A, AKAP19, AKR7A2, ALAD, ALDH16A1, ALDH4A1, ALDH5A1, ALDH6A1, ALDOA, ALDOC, ALG11, ALG2, ALOX12, AMBP, AMPD2, ANGPT1, ANGPTL6, ANK1, ANKRD28, ANO10, ANO6, ANXA11, ANXA7, AP1B1, AP1G1, AP1M1, AP2A1, AP2B1, AP2M1, AP2S1, AP3B1, AP3D1, AP3M1, APC2, APCS, APEH, APMAP, APOA1, APOA2, APOA4, APOB, APOC1, APOC3, APOD, APOE, APOH, APOL1, APOM, APP, APPL1, APPL2, ARAF, ARAP1, ARCN1, ARHGAP1, ARHGAP18, ARHGAP25, ARHGAP4, ARHGAP45, ARHGAP6, ARHGDIA, ARHGDIB, ARHGEF7, ARL6IP1, ARL6IP5, ARL8A, ARL8B, ARMC10, ARMCX3, ARPC1B, ARPC2, ARPC3, ARPC5, ARRB1, ASAH1, ASAP1, ASAP2, ASPH, ATG9A, ATIC, ATL1, ATL3, ATP11B, ATP13A1, ATP1A1, ATP1B3, ATP2A2, ATP2A3, ATP2C1, ATP5F1A, ATP5F1B, ATP5F1C, ATP5F1D, ATP5IF1, ATP5ME, ATP5MG, ATP5MK, ATP5PB, ATP5PD, ATP5PF, ATP5PO, ATP6AP1, ATP6V0A1, ATP6V0A2, ATP6V0C, ATP6V0D1, ATP6V1A, ATP6V1B2, ATP8A1, ATRN, AUP1, AZGP1, B2M, B4GALT5, BABAM1, BANF1, BANK1, BARD1, BCAP29, BCAP31, BCAT2, BCHE, BDNF, BIN2, BLMH, BRK1, BSG, BTK, C1QA, C1QB, C1QBP, C1QC, C1R, C1RL, C1S, C1orf198, C2, C2CD2L, C3, C4A, C4B, C4BPA, C4BPB, C5, C6, C7, C8A, C8B, C8G, C9, CA2, CAB39, CAD, CALD1, CALHM5, CALR, CALU, CAMK1, CAND1, CANX, CAP1, CAPN1, CAPNS1, CAPZA1, CAPZA2, CAPZB, CARD19, CARD9, CARS2, CASP3, CASP6, CASS4, CAT, CAVIN2, CCDC110, CCDC47, CCL5, CCNY, CCS, CCT2, CCT3, CCT4, CCT5, CCT6A, CCT7, CCT8, CD109, CD151, CD226, CD2AP, CD36, CD47, CD55, CD59, CD5L, CD63, CD68, CD81, CD84, CD9, CD99, CDC42, CDC42BPB, CDC50A, CDK16, CDS2, CEP164, CEPT1, CERS2, CFB, CFH, CFHR1, CFHR2, CFHR3, CFHR5, CFI, CFL1, CFP, CHCHD3, CHP1, CISD2, CKAP5, CLCN3, CLEC1B, CLEC3B, CLIC1, CLINT1, CLIP1, CLIP2, CLN6, CLTA, CLTB, CLTC, CLTCL1, CLU, CMIP, CMTM5, CMTM6, CNDP1, CNDP2, CNN2, CNST, COL6A1, COL6A3, COLEC10, COLEC11, COMP, COMT, COMTD1, COPA, COPB1, COPB2, COPE, COPG1, COPG2, COPS2, COPS3, COPS4, COPS5, COPS6, CORO1A, CORO1B, CORO1C, COTL1, COX4I1, COX5A, COX5B, COX6A1, COX6B1, COX7A2, COXFA4, CP, CPB2, CPN1, CPN2, CPT1A, CPT2, CRACD, CRAT, CRKL, CRLF3, CRP, CRTAC1, CS, CSK, CSRP1, CTPS1, CTSA, CTSC, CTSD, CTSW, CTTN, CUTA, CXCR4, CYB5B, CYB5R1, CYB5R3, CYBC1, CYC1, CYFIP1, DAAM1, DAD1, DARS1, DBH, DBN1, DBNL, DCAKD, DCTN2, DCTN3, DCTN4, DCTN6, DCXR, DDB1, DDOST, DDX1, DECR1, DENND3, DERA, DGKG, DHRS4, DHRS7, DHX29, DIABLO, DIAPH1, DLAT, DLD, DLST, DMTN, DNAH10, DNAJA1, DNAJA2, DNAJB11, DNAJC11, DNAJC13, DNAJC16, DNM1, DNM1L, DNM2, DNPEP, DOCK10, DOCK11, DOCK7, DOCK8, DOK1, DOK2, DOK3, DPM1, DPP4, DPP7, DPY19L1, DPYSL2, DSTN, DTD1, DYNC1H1, DYNC2H1, DYNLL1, EARS2, EBP, ECE1, ECH1, ECHS1, ECM1, EEF1B2, EEF1D, EEF1G, EEF2, EFEMP1, EFHD2, EFR3A, EGF, EHBP1L1, EHD1, EHD3, EIF2S2, EIF3A, EIF3B, EIF3E, EIF3F, EIF3G, EIF3H, EIF3I, EIF3L, EIF3M, EIF4G1, ELMO1, ELMOD2, ELOC, EMC1, EMD, EMILIN1, EML3, EML4, ENDOD1, ENO1, ENPP4, EPB41, EPB42, EPDR1, EPS15, EPS15L1, ERAP1, ERBIN, ERGIC1, ERGIC2, ERLIN2, ERP29, ERP44, ESAM, ESYT1, ESYT2, ETFA, ETFB, ETFDH, ETHE1, EXOC1, EXOC2, EXTL2, F11, F11R, F12, F13A1, F13B, F2, F2RL3, F5, F8, FAM162A, FAM234A, FASN, FASTKD4, FBLN1, FCER1G, FCGBP, FCGR2A, FCN1, FCN2, FCN3, FDPS, FERMT3, FGA, FGB, FGD3, FGFR1OP2, FGG, FH, FHL1, FHL2, FHOD1, FIS1, FKBP15, FKBP8, FLII, FLNA, FLOT1, FLOT2, FN1, FN3K, FRMD4B, FRYL, FTH1, FTL, FUT8, FYB1, FYN, G6PD, GALNT1, GALNT10, GALNT2, GANAB, GAPDH, GAPVD1, GART, GAS2L1, GATD3, GATM, GBA2, GBF1, GC, GCLM, GDI1, GDI2, GET3, GET4, GGH, GHDC, GIT1, GLB1, GLO1, GLS, GMFG, GMPPA, GNA13, GNAI2, GNAQ, GNAS, GNAZ, GNB1, GNB2, GNB4, GNG11, GNG5, GOLT1B, GOSR1, GOT2, GP1BA, GP1BB, GP5, GP6, GP9, GPD2, GPI, GPLD1, GPS1, GPX1, GPX3, GPX4, GRAP2, GRB2, GRIPAP1, GRPEL1, GSN, GSR, GSTK1, GSTO1, GSTP1, GTPBP2, GUCY1A1, GUSB, GYG1, GYS1, H4C1, HABP2, HACD3, HACD4, HACL2, HADH, HADHA, HADHB, HBB, HBD, HCLS1, HDHD2, HECTD3, HEXB, HGFAC, HIBADH, HIBCH, HINT2, HK1, HLA-A, HLA-B, HLA-C, HLA-E, HM13, HMGCL, HNRNPK, HP, HPR, HPRT1, HPSE, HPX, HRG, HSD17B10, HSD17B11, HSD17B12, HSD17B4, HSDL1, HSP90AA1, HSP90AB1, HSP90B1, HSPA5, HSPA6, HSPA8, HSPA9, HSPB1, HSPD1, HSPE1-MOB4, HSPG2, HTT, HUWE1, HYOU1, IARS2, ICAM2, IDH1, IDH2, IDH3A, IDH3G, IGF2, IGFALS, IGFBP3, IGL, IGLL1, IKBKB, IL6ST, ILK, IMMT, IMPA1, INF2, INPP4B, INPP5A, INPP5K, IPO5, IPO7, IQGAP2, IRAG1, IRAG2, ITGA2, ITGA2B, ITGA5, ITGA6, ITGAV, ITGB1, ITGB3, ITGB5, ITGB6, ITIH1, ITIH2, ITIH3, ITIH4, ITPR1, ITPR2, IVD, JAGN1, JAK2, JAK3, JAM3, KALRN, KATNAL2, KGD4, KIAA0513, KIAA2013, KIF13B, KIF2A, KIF5B, KLC1, KLKB1, KMT5A, KNG1, KPNA4, KPNB1, KSR1, KTN1, L2HGDH, LACTB, LAMP1, LAMP2, LAMTOR1, LAMTOR2, LAMTOR3, LAMTOR5, LANCL2, LAP3, LASP1, LBP, LCLAT1, LCP2, LDHA, LDHB, LEFTY2, LEPROT, LETM1, LGALS1, LGALS3BP, LGALSL, LHFPL2, LIMA1, LIMS1, LIPA, LMAN1, LMAN2, LPA, LPCAT3, LPP, LRBA, LRP1, LRPPRC, LRRC32, LRRC47, LRRC59, LRRC8D, LRRFIP1, LRRFIP2, LSS, LTBP1, LTF, LY6G6F, LYN, LYZ, M6PR, MACF1, MADD, MAGT1, MAN1A1, MAN2A1, MAN2C1, MANF, MAOB, MAP2K1, MAP3K5, MAPK1, MAPK14, MAPRE1, MAPRE2, MARVELD1, MASP1, MASP2, MAVS, MBL2, MBOAT2, MCEMP1, MCU, MDH1, MDH2, MDN1, ME2, MFN2, MFSD6, MGLL, MGST2, MICAL1, MICU2, MIF, MINDY1, MLEC, MMAB, MMRN1, MMS19, MON2, MPC2, MPDU1, MPL, MPP1, MPRIP, MPST, MRPL12, MRPL46, MSN, MST1, MT-ATP6, MT-CO1, MT-CO2, MT-CO3, MT-ND5, MTCH2, MTHFD1, MTPN, MTSS1, MTX2, MVP, MYADM, MYCBP, MYCBP2, MYCT1, MYDGF, MYH14, MYH9, MYL12A, MYL12B, MYL6, MYL9, MYLK, MYO18A, MYO1C, MYO1G, MYO5A, MYO9B, NAP1L1, NAPA, NAPG, NBAS, NBEAL2, NCK2, NCKAP1, NCKAP1L, NCKIPSD, NCLN, NCSTN, NDUFA10, NDUFA13, NDUFA5, NDUFA6, NDUFA7, NDUFA8, NDUFA9, NDUFAB1, NDUFB1, NDUFB2, NDUFB3, NDUFS1, NDUFS2, NDUFS3, NDUFS4, NDUFS5, NDUFS6, NDUFV1, NDUFV2, NEK9, NEXN, NHERF1, NHLRC2, NID1, NID2, NIF3L1, NIPSNAP3A, NIT1, NLRX1, NNT, NRBP1, NRGN, NSDHL, NSF, NSFL1C, NT5C3A, NUDC, NYNRIN, OGDH, OIT3, OLA1, OPA1, OPHN1, ORM1, ORM2, OSTC, OSTF1, OXCT1, P2RX1, P4HB, PAAF1, PACS1, PACSIN2, PAFAH1B2, PAICS, PARD3, PARK7, PARVB, PCBP1, PCCA, PCCB, PCK2, PCMT1, PCSK6, PCYOX1L, PDCD10, PDCD6, PDCD6IP, PDE3A, PDE5A, PDGFB, PDGFC, PDHA1, PDHB, PDHX, PDIA3, PDIA4, PDIA5, PDIA6, PDK1, PDLIM1, PDLIM5, PDLIM7, PDP1, PEAR1, PECAM1, PELO, PEPD, PF4, PF4V1, PFDN6, PFKL, PFKP, PFN1, PGAM5, PGD, PGK1, PGLYRP1, PGLYRP2, PGRMC1, PGRMC2, PHB1, PHB2, PHKA2, PI4KA, PIGN, PIGR, PIP4K2A, PIP4P2, PITPNA, PITPNM2, PKHD1L1, PKM, PLCG2, PLCXD2, PLEC, PLEK, PLEKHO2, PLG, PLOD1, PLP2, PLTP, PLXDC2, PLXNA4, PLXNB2, PLXNB3, PNKD, PNP, PON1, PON2, PPA2, PPBP, PPIA, PPIB, PPIF, PPM1F, PPM1L, PPP1CA, PPP1CB, PPP1R12A, PPP1R9B, PPP2R1A, PPP6C, PRDX1, PRDX2, PRDX3, PRDX4, PRDX5, PRDX6, PREB, PRG2, PRG4, PRKAA1, PRKACA, PRKACB, PRKAG1, PRKAR1A, PRKAR2B, PRKCB, PRKCD, PRKCQ, PRKCSH, PRKD2, PRKG1, PRMT5, PRNP, PROS1, PROZ, PRPS2, PRPSAP2, PRUNE1, PSAP, PSMA1, PSMA2, PSMA3, PSMA4, PSMA5, PSMA6, PSMB1, PSMB10, PSMB2, PSMB3, PSMB4, PSMB5, PSMB7, PSMC1, PSMC2, PSMC3, PSMC4, PSMC6, PSMD1, PSMD11, PSMD12, PSMD13, PSMD14, PSMD2, PSMD3, PSMD5, PSMD6, PSMD7, PSMD8, PSMD9, PSME1, PSME2, PSTPIP2, PTGIR, PTGS1, PTK2, PTPN1, PTPN11, PTPN12, PTPN6, PTPRA, PTPRC, PTPRJ, PTRH2, PTTG1IP, PYGB, PYGL, PYGM, PZP, QSOX1, RAB10, RAB13, RAB14, RAB18, RAB1A, RAB1B, RAB21, RAB27B, RAB2A, RAB30, RAB32, RAB33A, RAB35, RAB37, RAB38, RAB3C, RAB3GAP1, RAB3GAP2, RAB5A, RAB5B, RAB5C, RAB6A, RAB6B, RAB7A, RABGAP1, RAC2, RALB, RAN, RAP1A, RAP1B, RAP1GAP2, RAP1GDS1, RAP2B, RARS1, RASA1, RASA3, RASGRP2, RBP4, RDH11, REEP5, REG3A, RELN, RENBP, RER1, RGCC, RGS18, RHAG, RHEB, RHOA, RHOF, RHOG, RHOT2, RIPOR3, RNF11, RNH1, ROCK1, ROCK2, RP2, RPIA, RPL11, RPN1, RPN2, RPS12, RRAS, RRBP1, RSU1, RTCB, RTN1, RTN2, RTN3, RTN4, RTRAF, RUFY1, RUVBL1, S100A4, S100A6, S100A8, S100A9, SACM1L, SAMM50, SCAMP2, SCAMP3, SCARF1, SCCPDH, SCFD1, SDF2L1, SDHA, SDHB, SEC11A, SEC13, SEC22B, SEC24C, SEC31A, SELENOP, SELENOT, SELP, SEPTIN9, SERPINA1, SERPINA3, SERPINA4, SERPINA5, SERPINA6, SERPINB1, SERPINB6, SERPINB9, SERPINC1, SERPIND1, SERPINE1, SERPINE2, SERPINF1, SERPINF2, SERPING1, SERPINH1, SFXN1, SFXN3, SH3BGRL2, SH3BGRL3, SH3GLB2, SH3PXD2A, SHMT2, SKAP2, SKP1, SLAIN2, SLC16A3, SLC18A2, SLC25A1, SLC25A11, SLC25A15, SLC25A20, SLC25A24, SLC25A3, SLC25A5, SLC25A6, SLC27A3, SLC27A4, SLC2A1, SLC30A1, SLC35A4, SLC35E1, SLC38A12, SLC39A3, SLC43A3, SLC44A1, SLC44A2, SLC4A1, SLC6A4, SLC9A1, SLC9A9, SLFN14, SLMAP, SMIM1, SMTN, SNAP23, SNAP29, SNCA, SND1, SNTB1, SNX9, SOD1, SOD2, SPARC, SPCS2, SPCS3, SPECC1, SPN, SPP2, SPPL2A, SPTA1, SPTAN1, SPTB, SPTBN1, SQOR, SRC, SRGN, SRPRB, SSBP1, SSR1, SSR4, ST3GAL6, STAT3, STEAP3, STIM1, STING1, STIP1, STK39, STOM, STON2, STRADB, STRAP, STRN, STRN3, STRN4, STT3A, STT3B, STUM, STX11, STX12, STX4, STX7, STXBP2, STXBP3, STXBP5, SUCLA2, SUCLG1, SUPT6H, SURF4, SUSD1, SVEP1, SYK, SYPL1, SYTL4, TACC1, TAGLN2, TALDO1, TAOK1, TAOK3, TAP1, TAP2, TAPBP, TARS1, TBC1D5, TBCB, TBL2, TBXA2R, TBXAS1, TC2N, TCP1, TECR, TESC, TEX264, TF, TFAM, TFRC, TGFB1, TGFB1I1, TGFBI, THBS4, THEM6, TIMM44, TIMP1, TIMP3, TJP2, TKT, TLN1, TM9SF2, TM9SF3, TMBIM1, TMED1, TMED10, TMED2, TMED3, TMED4, TMED5, TMED9, TMEM109, TMEM11, TMEM14C, TMEM245, TMEM33, TMEM40, TMEM41B, TMEM43, TMEM63A, TMEM87B, TMOD3, TMSB4X, TMT1A, TMX1, TMX3, TNIK, TNPO2, TOLLIP, TOM1L2, TOMM70, TOR4A, TPI1, TPM1, TPM2, TPM4, TPP1, TPP2, TPST2, TRAF6, TRAM1, TRAPPC8, TREML1, TRIM25, TRIM58, TRPC6, TSC22D3, TSC22D4, TSG101, TSLIG3A, TSPAN14, TSPAN32, TSPAN33, TSPAN9, TSPO, TST, TTC27, TTC7B, TTR, TUBA1A, TUBA1B, TUBA1C, TUBA4A, TUBA8, TUBB, TUBB1, TUBB3, TUBB8, TUFM, TWF2, TXN, TXNDC5, TXNRD2, TYMP, UACA, UBA1, UBA7, UBASH3B, UBE2J1, UBE2L3, UBE2O, UBR1, UBR4, UGGT1, UGP2, UNC13D, UNC45A, UQCRB, UQCRC1, UQCRC2, UQCRH, UQCRQ, USO1, USP15, USP47, USP9X, UTRN, VAMP7, VAMP8, VAPA, VARS1, VASP, VAV1, VCL, VCP, VCPIP1, VDAC1, VDAC2, VDAC3, VIM, VKORC1L1, VPS13A, VPS13C, VPS16, VPS18, VPS26B, VPS29, VPS35, VPS36, VPS41, VPS45, VPS51, VPS53, VSIR, VTN, VWF, WARS1, WAS, WASF1, WASF2, WASHC4, WBP2, WDR1, WDR11, WDR44, WDR77, WHAMM, XPNPEP1, XPO7, YES1, YWHAB, YWHAE, YWHAG, YWHAH, YWHAQ, YWHAZ, ZC3HAV1, ZMPSTE24, ZNF185, ZNF385D, ZYX, ZZEF1

Column: mmc1.xlsx-Hoja1-Unnamed_2
Caption: Multimedia component 1
Genes (242): ABLIM3, ACAA1, ACAA2, ACADSB, ACOT8, ACOT9, ACSL5, ACSS1, ADAMDEC1, ADAMTS13, ADSL, AFG3L2, AGK, AGL, AIMP2, ALDH4A1, ALDH5A1, ALDH6A1, ANKRD28, AP2M1, AP2S1, AP3B1, AP3D1, AP3M1, ARHGAP25, ARHGDIA, ARMCX3, ASAH1, ASPH, ATIC, ATP11B, ATP13A1, ATP1B3, ATP5IF1, ATP6V0A1, ATP6V0A2, BARD1, BDNF, C1RL, C2CD2L, CA2, CAB39, CARD19, CARS2, CCDC47, CCS, CEPT1, CERS2, CFHR3, CLCN3, CNDP2, COPS2, CPT2, CRACD, CRAT, CTPS1, CYC1, DCAKD, DHX29, DLAT, DLD, DNAH10, DNAJA1, DNAJC13, DNPEP, DOCK10, DOCK7, DOCK8, DPY19L1, DYNC1H1, EGF, EHBP1L1, EIF3F, EIF3L, EIF3M, ERGIC2, EXOC1, FCGR2A, FDPS, FGD3, FKBP15, FKBP8, GAPVD1, GBF1, GCLM, GHDC, GLS, GMPPA, GNAS, GOLT1B, GOSR1, GRIPAP1, HACL2, HECTD3, HLA-A, HLA-C, HM13, HSDL1, HSPG2, HTT, HUWE1, IARS2, IDH3G, IKBKB, IMMT, IMPA1, ITGA2, ITGA5, ITGAV, JAK3, LACTB, LAMTOR2, LANCL2, LAP3, LIPA, LRRC32, LSS, MANF, MAP2K1, MARVELD1, MFN2, MFSD6, MGST2, MICAL1, MICU2, MPC2, MPL, MRPL46, MT-CO3, MT-ND5, MTX2, MYDGF, MYO1C, MYO1G, NBAS, NCLN, NCSTN, NDUFB2, NDUFS2, NDUFS3, NDUFS5, NDUFV1, NDUFV2, NHLRC2, NID2, NSDHL, OPHN1, PACS1, PCCA, PCCB, PCK2, PDE3A, PDGFB, PDP1, PFDN6, PIGN, PITPNA, PITPNM2, PLXNB2, PPM1F, PRKAA1, PRKCQ, PRMT5, PSMB10, PSMD1, PSMD5, PSMD7, PTGIR, PTPN11, PTRH2, RAB33A, RAB38, RAP1GDS1, RASA1, RENBP, RHEB, RHOT2, RNF11, RPIA, RPL11, RTCB, S100A8, S100A9, SAMM50, SDF2L1, SEC24C, SEPTIN9, SERPINB9, SFXN1, SHMT2, SLC18A2, SLC25A15, SLC25A20, SLC27A3, SLC30A1, SLC35A4, SLC38A12, SLC39A3, SLC6A4, SNCA, SNX9, SPECC1, SPN, SSBP1, STING1, STRADB, STRAP, STRN3, STRN4, STX12, STXBP5, SUSD1, TACC1, TAP1, TBL2, TECR, TFAM, TIMM44, TIMP3, TMED1, TMED5, TMEM245, TRAPPC8, TRPC6, TSC22D3, TSPAN32, UBE2J1, UBE2L3, UBR1, UQCRQ, USP47, UTRN, VPS18, VPS41, VPS45, VPS53, WARS1, WBP2, WDR11, XPNPEP1, ZC3HAV1, ZNF385D

Column: mmc1.xlsx-Hoja1-Unnamed_4
Caption: Multimedia component 1
Genes (90): ABLIM3, ACSL5, ADAMDEC1, ALDH4A1, ALDH6A1, ANKRD28, AP3B1, ARHGAP25, ARMCX3, ATIC, ATP1B3, ATP5IF1, ATP6V0A1, ATP6V0A2, C1RL, C2CD2L, CNDP2, DLAT, DNAJA1, DOCK10, EHBP1L1, EIF3M, EXOC1, FKBP8, GAPVD1, GBF1, GCLM, GHDC, HECTD3, HLA-C, HTT, HUWE1, IDH3G, IMPA1, ITGA2, ITGAV, LIPA, LRRC32, LSS, MAP2K1, MARVELD1, MFSD6, MGST2, MPL, MRPL46, MT-ND5, MTX2, MYDGF, MYO1G, NBAS, NCSTN, NDUFB2, NDUFS2, NDUFS5, NDUFV1, NSDHL, OPHN1, PCCB, PCK2, PFDN6, PIGN, PLXNB2, PPM1F, PRKAA1, PRKCQ, PRMT5, PSMB10, PSMD1, PTGIR, PTPN11, RAP1GDS1, RASA1, RNF11, RPIA, S100A9, SAMM50, SDF2L1, SEC24C, SEPTIN9, SLC25A15, SLC39A3, STING1, STRADB, STRAP, TIMM44, TIMP3, TMEM245, UBE2J1, VPS41, XPNPEP1

Column: mmc1.xlsx-Hoja1-Unnamed_6
Caption: Multimedia component 1
Genes (195): ABLIM3, ACAA2, ACOT8, ACOT9, ACSL5, ACSS1, ADAMDEC1, ADSL, AFG3L2, AGK, AGL, AIMP2, ALDH4A1, ALDH5A1, ALDH6A1, ANKRD28, AP2M1, AP3B1, AP3D1, ARHGAP25, ARHGDIA, ARMCX3, ATIC, ATP11B, ATP13A1, ATP1B3, ATP5IF1, ATP6V0A2, C1RL, C2CD2L, CAB39, CARD19, CCS, CEPT1, CERS2, CFHR3, CLCN3, CNDP2, COPS2, CPT2, CRACD, CRAT, CTPS1, CYC1, DCAKD, DHX29, DLAT, DLD, DNAJA1, DNPEP, DOCK10, DOCK7, DOCK8, DPY19L1, EGF, EHBP1L1, EIF3L, EIF3M, ERGIC2, EXOC1, FDPS, FGD3, FKBP8, GAPVD1, GBF1, GCLM, GHDC, GOLT1B, GOSR1, GRIPAP1, HACL2, HECTD3, HLA-C, HM13, HSDL1, HSPG2, HTT, HUWE1, IARS2, IDH3G, IMMT, IMPA1, ITGA2, ITGA5, ITGAV, JAK3, LACTB, LAMTOR2, LAP3, LIPA, LRRC32, LSS, MANF, MAP2K1, MARVELD1, MFN2, MFSD6, MGST2, MPC2, MPL, MRPL46, MT-CO3, MT-ND5, MTX2, MYDGF, MYO1C, MYO1G, NBAS, NCSTN, NDUFB2, NDUFS2, NDUFS3, NDUFS5, NDUFV1, NDUFV2, NID2, NSDHL, OPHN1, PACS1, PCCA, PCCB, PCK2, PDE3A, PDGFB, PDP1, PFDN6, PIGN, PITPNA, PLXNB2, PPM1F, PRKAA1, PRKCQ, PRMT5, PSMB10, PSMD1, PSMD7, PTGIR, PTPN11, PTRH2, RAB38, RAP1GDS1, RASA1, RENBP, RHEB, RHOT2, RNF11, RPIA, RTCB, S100A9, SAMM50, SDF2L1, SEC24C, SEPTIN9, SERPINB9, SHMT2, SLC18A2, SLC25A15, SLC25A20, SLC27A3, SLC30A1, SLC38A12, SLC39A3, SLC6A4, SNX9, SPECC1, SSBP1, STING1, STRADB, STRAP, STRN3, STRN4, STXBP5, TACC1, TBL2, TFAM, TIMM44, TIMP3, TMED5, TMEM245, TRAPPC8, TRPC6, TSC22D3, UBE2J1, UBR1, UQCRQ, UTRN, VPS18, VPS41, VPS45, VPS53, WARS1, WBP2, WDR11, XPNPEP1, ZC3HAV1
